Gene lists read by software from the paper's tables and supplementary files (Rummagene). Names were converted to human gene symbols, whatever the organism studied; row order is not kept.

Genes (2241): BBS9, PPP1R12B, CLASP1, GNG2, RFX6, CECR2, SMARCA2, RTP4, ATG10, FAM241A, ZRANB3, DHRS3, PTPN3, SLC30A8, SAMD5, FBXL14, GFPT1, RND3, YPEL2, IPO8, BCL2L11, RAB28, ISY1-RAB43, NLGN4X, PPP2CB, CLEC16A, LGALS3, GALC, DYNC1I1, TBXAS1, KL, ADGRV1, FBXW10, CAMTA1, TMEM185A, TOMM7, CLNK, IGSF21, KIT, AK7, ITCH, SLC38A6, PER2, ESRRG, MYO1D, CPED1, KEL, ADAM28, CCDC91, DNAH5, NEDD9, TRDN, KCNK1, SIRAL2, CLVS1, BCL7B, SPDEF, CCDC191, EXT1, NUDT19, EXOC6, TMEM40, MPHOSPH6, AGPAT4, TCF4, AFF3, BMP7, ZNF486, VWA8, KDM8, RGS2, LRRC9, R3HDM2, CALB2, GLI2, GPR132, TBX3, MYRIP, MEF2C, CALN1, KCNMA1, TNFSF18, DPPA3, ALDH8A1, SLC1A2, DGKK, NEDD1, ZNF711, MYL4, VCF2, TACR3, GOT2, GASK1B, ME3, COL21A1, DSCAML1, SERPINB6, COP1, FREM2, WASHC3, SPATA17, CAP2, RCOR3, ARHGAP39, GNAL, ERC2, NREP, FAT3, C13orf42, THADA, TUBGCP5, IRX3, EED, PDZRN3, ITSN1, CAMK2G, CDIN1, IQGAP2, RFX7, HDIP1, GATM, PABPC4L, PHKB, HPR, PCDH20, TP53BP2, PAX8, PDCD6IP, HERC3, LSM14A, CARMIL1, EIF2S2, GABRB1, TECRL, EPSTI1, CAPN8, BATF, PLPP3, PTPRD, DNAJC15, DHX8, RHOBTB3, ATAD2, CNTNAP4, LSAMP, ZNF880, CACNG3, TENM1, DIP2C, TUFT1, NKAIN3, UQCRFS1, PJA1, IFT122, B4GALT6, SYNJ2BP-COX16, PLEKHG4B, WNT5B, EFR3A, NFATC2, ZNF396, SLC7A8, GK5, CACNA1E, NDST1, ARFGAP3, XYLB, PLCH1, ETS2, SEMA4D, CHSY3, ADCY7, RCBTB1, MTRR, DCAF5, CDC14C, BTBD3, AP2A2, PPP1R3A, SOWAHC, COBL, VPS13D, ELL2, TBCEL, CNTN3, IL33R, NR4A2, ITGB1, LMNTD1, ENPP6, NAALADL2, GRIK1, PNOC, LYZL1, THSD1, NIPSNAP3A, SULF1, SPINT1, GPD2, C10orf90, CCBE1, MOSPD2, ZFR, CCR6, NDFIP1, KDM5D, CNTNAP2, UBE2U, KLHL26, PXK, AUTS2, ITIH5, DKK2, ARHGAP40, PTH2R, AP1M1, CFAP20DC, SDSL, AXDND1, APOBEC1, CXCL14, PPDPFL, DET1, PSMA6, AMBN, GUCY1A1, ANGPTL5, LY86, TMTC2, LMX1B, KIAA1328, COL4A1, KIF13A, ARHGAP42, FBXO11, RAB2A, RELL1, FRK, ISX, EHF, DPYD, IFT74, TMEM132E, NUDCD1, EIF4E, STK31, RRP15, MAML3, EPHA3, PLA2G4A, FGFR2, CNDP2, USP25, AMOT, CCNG1, ALDH1B1, TCF7L2, MYLIP, NSMAF, SLC9A9, SLC22A1, TRMT9B, CHD9, SEPTIN9, NR3C1, LRIT3, CTIF, PATJ, TMEM114, CYP2B6, GZMK, SAMD3, CHRM5, ZNF407, CDX4, BRINP2, SSTR1, SYT1, TRIB1, FMN2, KIAA1549, CST9L, NTN1, CCL26, PRSS1, VPS35, ABCA9, THSD4, ZSCAN1, TRPV3, PCMTD1, PCSK6, FTO, GAB2, LHFPL2, OTOGL, KCNH7, NXN, GLIS3, NFIB, VANGL1, CTNNB1, RIMS2, KLHL6, USP54, NAF1, ZNF442, EYA2, GBF1, RABGAP1L, VEPH1, B4GALT5, MTHFD2L, DNAH9, PGM5, TBL1X, MRPS18A, BICD1, PLCG2, ZNF737, GOLGA8K, WLS, EPHB3, ZBTB16, ZNF614, ATP6V1G1, LIPG, SHB, CNGA3, SUDS3, PIK3C3, GREB1L, DTWD2, NLK, HMGCS2, SORL1, SETD3, ZNF454, DPP6, ZBTB38, HECW1, SEMA6D, XPO4, KDM4C, HTR1B, LRP1B, AKAIN1, ZNF717, FRMD4B, PLCB1, CDK5RAP2, NDOR1, DSCAM, NTF3, COPS2, KIF5C, CCDC182, MOK, GHR, LIN54, EBF2, ZBTB20, E2F7, PIK3C2G, PRKCA, TVP23C-CDRT4, BICRA, BDP1, AHNAK, NSUN6, ZNF227, PRICKLE2, SEC13, CLDN5, BHLHE40, MYO5A, PIP4K2B, VCY, ERI3, SCAND3, UQCRHL, B4GALNT3, SPRR2A, DOCK2, SYNE1, ANK1, LYRM9, CTNNBL1, ABHD13, SLC25A52, GOT1, FLI1, SPRING1, KDR, TXNDC2, CNTN1, EPHB2, GYPB, FAM13A, ATP5MC3, ZNF563, SMIM12, MAGEC2, ASB7, IGSF11, MARCHF3, CPEB4, FMNL2, CERS1, MAP4, EIF1B, APOB, MYO1E, RWDD4, PSORS1C1, RALGAPA1, SCP2D1, MAP1LC3B2, SMPX, MYH8, ACOX2, EPHA7, STXBP6, SRPK2, RREB1, NEK11, CTDSPL, OXR1, LYPD6, LMO7, DOCK3, ELF3, TEAD1, SALL1, NEBL, TMEM131, ZPBP, NDN, KIZ, HCN1, ZNF441, TIAM1, ARHGAP24, MRM1, PTPN13, PDE3B, SNX13, PYGO1, CAMK1D, GALNT17, CCDC81, SPIN2A, HIVEP2, LRBA, TRIM24, RNF103-CHMP3, GSK3B, CTNND2, DUSP26, ATIC, STC1, GNPDA2, CCDC125, ANXA10, ABCA8, LRFN5, KANK1, MAP4K3, PARP16, BMP5, C14orf180, PAQR5, RAD23B, SMARCA1, FSTL4, ETAA1, MAGEE2, SLC35A3, CETN3, SNCAIP, GNB4, DKK1, ASAH2, NRG1, SH3BP5, DLST, SSBP2, PXDC1, MAGEB18, GIMD1, SIM1, SERTAD2, TSPAN13, CUBN, GRXCR1, MYT1, MED12L, TAPT1, NELFA, ATP6V1H, CFC1B, TMEM182, FAM174B, KIF6, RARA, ALG10, SDK2, TRIM33, HNRNPM, TMEM98, PCDH15, POU6F2, MLLT3, GXYLT2, ADAM23, MIPOL1, JPH1, SH3GLB1, B4GALT4, LYST, ZNF429, ZNF700, OPCML, ALDH18A1, ATP5F1A, ROR1, KIF5B, ZNF681, SPOCK1, LYZL6, SEL1L2, SNRK, HTR2A, NRIP1, NECTIN1, TENM3, TTLL2, GPC6, UGT2B15, SMOC2, CCDC149, GRIK4, SUGCT, HTR1F, ZNF596, LGALS9C, LYPD6B, RNF6, RBFOX1, KCNU1, TERB2, CEMIP2, PARD3, EYA4, JAKMIP3, PIK3R4, AKAP8, SMG7, PLA2G4F, SDK1, SLC47A1, ABCB5, FEM1C, CD24, TGFBR3, PHKA1, ARHGEF38, NLRP1, ECE1, SACK1F, GHRL, SMIM3, PMEPA1, A2ML1, MECOM, ADCY8, TNS3, DNASE1L3, MICAL2, XKR4, CERS6, SOX14, ICE1, CSPP1, PDZRN4, ARB2A, GABRG3, DUSP10, GALR1, PLGLB2, DYM, WDR70, UTY, CYP3A43, COL4A6, SH3PXD2A, PKD1L1, MRPL15, RNF213, ARMC9, SHISA6, SH3RF2, NEO1, CLDN8, CLSTN2, SLC24A4, VGLL3, TRIM58, DLEU7, FRY, UNC13B, ACTRT1, TMEM215, ARFGEF2, VCX3A, CRX, RRAGB, PTPRN2, RGS7, TLE1, KCNK2, SMARCB1, RASEF, ARV1, ERMAP, DEFB104A, FBXL17, DCX, RSPO3, ASTN2, PDGFRA, OLAH, SLC24A3, ACVR2A, EVX2, SLC49A4, PPEF1, TET1, VCY1B, SOX11, MSN, ZC3HAV1, YPEL1, EGFLAM, GATA6, TNFSF15, SYNPR, LHFPL6, CEBPD, FSCB, ZNF507, PUDP, ELAPOR1, RUMY3, ADAMTSL1, FBXL12, CFAP47, COL6A3, RNF150, ZNF761, CREB3L2, RUNX1, MUC16, ANKRD6, SLC40A1, BRINP3, CLDN18, PAPPA2, PRR23E, AGBL1, FAXDC2, FRYL, DLG2, PHLDB2, TMEM86A, CDK13, SDC4, PKIA, CLDN2, SOX5, FAM222A, DAD1, CREB1, IFNAR2, VAV3, KAZN, PAPSS1, NOVA1, SCFD2, DRD2, ZNF385D, SMG6, PSD3, TK2, RAMP3, CDH6, ATL2, SNTN, PPP6R3, ZNF878, SLC14A2, KCNV2, RGS13, SFRP5, TP53INP1, C1QL2, ETV3, ZNF33B, RNASE2, EDN3, EXOC6B, CDK15, SLC24A2, SNAI3, DEFA5, SNX25, NR5A2, MAN2A1, TTC39C, NFYC, CPQ, CYSLTR1, ALS2, RAB7A, CRYGN, CD84, PITX2, LRRC4C, NCOA7, FOXP4, OXA1L, PRRX2, FBXW7, CCKBR, FCRL5, ATP11B, AK2, SSBP3, OR56B4, NSUN3, MTIF2, TMCO5A, RNF135, LAMB1, BCR, CREM, KLK11, MLIP, CST5, CASTOR2, ASTN1, GDAP2, PPFIBP1, KRT8, SEPHS2, DMD, KCNG1, CCDC86, QSOX1, SCGB1D2, CPLANE1, CH25H, CCDC6, TMEM11, PTER, MTHFR, ROR2, ARHGEF3, MGST2, KRT18, SLC2A13, PGRMC2, IFNG, FOXI3, NRSN1, ACO1, WDR64, ALG14, GALK2, DIPK2A, PRDM1, PARVA, CYTH1, MAP3K9, PGLYRP4, KSR1, AMDHD1, TMEM51, PTPRT, LINGO2, PRTFDC1, NPR2, MAMDC2, LONRF3, GPBP1, SRGAP2C, GNPTAB, MICAL3, ST20-MTHFS, ONECUT1, IL15, PIEZO2, DCDC2C, RLF, SRGAP2, ASIP, KCNK13, NCAM1, BMERB1, SPATA13, TBC1D1, ZNF578, CDCP1, PXDNL, CMSS1, EIF4E3, NETO2, NPVF, HPX, SCN7A, TMEM163, ZSWIM6, WNK2, FRZB, CTNNA3, YPEL5, POU2AF1, PCNX2, CNKSR2, ST3GAL2, RYR2, KCNIP4, LGR5, PIP5K1B, ZC3H18, NPAS3, VPS37C, C8orf76, PLEKHM2, PRKCI, NDRG1, CTSC, KLF4, PRTG, F3, GCNT1, L3MBTL4, SLN, MMRN1, ZNF829, HSD17B4, AGMO, DENND2A, ENTPD6, SPATA18, ELAPOR2, FOXI2, POLR1F, AKAP7, TOX2, ATP6V0A2, ZFP28, BMF, NDUFS1, CYLC1, DACT2, MAGI3, SUSD4, FAM133A, INPP4B, MS4A8, FILIP1, CFAP221, MIS18BP1, MAGEL2, GYPC, MAP3K7, THNSL2, ARMC2, ZNF823, PLXNC1, DEUP1, CBLN2, TRABD2B, ARSB, MACROD2, SEPTIN14, SORBS2, C1orf21, ROBO1, NTM, TMEM132D, MBL2, GIN1, EFCAB14, COPS8, CDH11, EYS, GAD2, AMER1, TNFRSF8, GAPVD1, TMEM17, GPR63, CCL16, COL4A2, LAPTM4B, HDGFL1, PRDM9, GMDS, NINL, LYZ, SFXN5, NLGN1, DYNC2H1, NUAK1, TNFSF14, SPHKAP, TMEM245, ANXA2, FLVCR2, CELA3B, SYT10, ALPK2, SORCS3, KIAA0319, CKMT1A, BPNT2, S100A2, NID1, ZNF568, RBM47, TJP2, EIF2AK3, HS3ST2, BMPER, PCBD1, ATP13A3, TYRP1, VIPR2, SLC22A2, FBLN2, MRPS25, UBASH3A, TEX35, TAC1, RBPJ, CBLN1, NEU3, KCTD8, PKNOX2, UMODL1, HEATR5A, ABCA1, TNFSF8, AMN1, HYCC1, MARK1, DPP10, KCNN3, DTNA, PRLR, ANKRD55, MDH1, KIAA0930, IMMT, LMBR1, HACE1, SLC9A2, KIF26B, MAGEA11, SREBF2, TLE3, DNMBP, RAP1A, TIMM23B, CYP4B1, TFCP2L1, ZNF431, VRK1, SCTR, ELFN1, SP3, TCIM, TMED10, ZNF763, ZNF813, HLA-B, CHD3, FLRT2, SNAI1, CYYR1, TCF7L1, RGPD2, FBLN5, GRAMD1B, SGCG, SORBS1, NFAM1, CWC22, MPPE1, TULP4, TMEM273, COX7B2, NFASC, SOWAHB, NTN4, TYR, MID1, EVA1C, TRAK2, ERCC4, FLOT2, LRRC72, DEPDC1B, CFAP410, PLEKHM3, OASL, FAM47B, LRRK2, ATP2A2, EHD3, HYDIN, FOLR1, GRM3, SPIC, RAB1A, ZAP70, SNX31, OR51B5, FHOD3, TSHZ2, TENM2, TENT5D, ARHGAP31, KALRN, LRRC32, HNF1B, SRGAP3, TMEM62, PRDM8, GPT2, BAHD1, NR4A3, FGF12, DIAPH2, NIBAN1, UGT3A2, MANEA, PATL1, AKIRIN1, SLC22A14, FST, GPR83, GYPE, APBB1IP, CFLAR, GATA4, EDIL3, DNAJC5G, CTNNA2, ABHD4, ARHGAP26, SPTLC1, NAA60, STAT3, ANAPC16, UBR5, MTMR2, GALNT10, TGFBR1, PTPRE, SMAP2, KIF16B, ZNF680, IL26, RSU1, FAR1, BMAL2, GABRG1, PDE6A, OR6V1, ZBBX, BIN1, CLVS2, NDUFAF2, DOK6, CHL1, CYP26B1, GYPA, STARD9, ABCA12, GPR176, CAB39L, PTPRG, MARCHF1, ETF1, TAC4, ZDHHC7, ERP44, HRH1, EML1, MMP16, LGR4, DPF3, AFP, CNDP1, TANC1, GABRB3, CCDC178, FRMPD2, LYZL4, TENM4, FOXQ1, NRXN1, TRIM63, IRAK1BP1, FXN, ABRACL, PBDC1, SLC27A2, LY96, DNAAF9, SLC13A2, NHS, SDC1, CSMD3, TMTC1, HSPA12A, SUCLG1, COX18, TTC12, CYB5A, TNKS, ZNF326, TMEM14B, DDX6, ZC4H2, MBP, KCNQ3, CCDC77, ASB15, LNPK, PRSS55, CEP78, COA5, EIF4EBP1, UIMC1, IMMP2L, DNAH6, ATPAF2, IFIT2, RP1, PODXL, MYO3B, INTU, KCNA4, UNC5D, LTBP1, FYB2, PLEKHS1, HABP2, HAVCR1, TARS1, NRP2, FARS2, MGAT4C, ZCCHC4, GLYATL2, PRDM6, OR4F16, B4GALNT2, FAM9B, CPNE8, LPGAT1, ZNF69, NEUROD6, NUMB, CYLC2, MPRIP, DDX10, PCSK2, MGA, TMPRSS11A, ABTB2, B3GLCT, RCN1, C1orf116, SERPINA7, SLC26A9, CELA3A, SLC35D4, RHEX, ZC3H4, CYP27C1, PDHA2, SPOCK3, DCC, ASCC3, ST8SIA2, NWD2, NNT, RASSF3, MIPEP, UACA, ALKAL2, ZNF875, ATXN7L1, GSE1, SLC8A1, SLC15A2, STEAP1B, NLRC5, LCT, MACF1, OR1M1, SEMA3D, KCNQ1, LRRTM4, PACSIN2, PLCXD3, PTPRJ, CCDC169-SOHLH2, ZNF587B, LIMK2, PRDM11, CA8, RIT2, AMZ1, AREG, RTL8C, HMGB1, SLC7A14, POFUT3, PLXNA4, ANKH, ARID1B, CD47, NELL1, ZNF845, ARG1, ENOX2, TMCO1, ALG10B, NEDD4L, PDSS2, ARHGEF12, DSG1, COL22A1, EGFR, RGS3, OR4F3, FYB1, PHYHD1, PIK3R1, CST1, SOAT2, TOX, FYN, ZNF730, ENTREP2, FSCN1, AGBL4, UNC93A, CNTNAP5, NOX3, TPST1, SEMA4A, MIB1, PUM1, SPRR2F, IFTAP, PUS7L, TAF3, OR4F17, WWTR1, BCL6, VEZT, REEP1, TYW1, PAK6, OR4F21, EXOC2, SPATA31C2, ARMC3, PABPC1, PTN, TUNAR, CPO, CEACAM18, SHQ1, ZNF552, PLD5, SGCD, CORO2B, HEPH, TNIK, CNTD1, QDPR, FOXK1, SLC6A2, PPP1R3B, ZNF521, NCALD, ANKRD44, ACSM4, CRADD, CADM2, TNFRSF11B, TCF20, RYR3, CHD7, XIAP, GPRIN3, PAX2, KRABD3, FNDC3B, TPK1, CEP192, SOX30, CSTPP1, SOX17, IMPG2, LNPEP, PARP11, PRAG1, SPATA6, PLSCR2, STAG1, GPC1, SKA1, CNNM2, PPP2R2B, TOGARAM2, AKAP6, EPB41L3, SIPA1L3, CLIC5, ARHGAP6, AKAP12, EPHA4, ZFP36L2, SHANK2, PRSS12, TSHZ3, CYP4X1, SNX16, ALOX5AP, ZNF516, LRATD2, GPR107, GRAMD1C, NTRK3, ADGRF5, ACVR1B, HES4, RPEL1, ELAC1, SH3BP4, RBBP6, KIRREL3, ARSG, PRKG1, PPP2R3A, IQCK, TEKT5, ACAA2, FN1, PLPPR5, ARHGEF28, ELK3, HS3ST4, ASRGL1, CDKAL1, BAIAP2L1, MIGA1, ANO9, TOM1L1, CFAP92, CD5L, LIPI, PMP22, SERINC5, GCM1, LDLRAD4, FBN2, STMN4, WRN, IL36R, TBX15, MCUR1, ETNK1, LGALS9B, TNRC18, PARVB, MTARC1, HEMK2, NBPF20, DOP1B, CNTNAP3, SULT1B1, BCAR3, DKK3, RETREG1, NHLH2, NCOR1, HNRNPD, KLF5, YAP1, ACTR3B, ZNF844, TLL1, AMBRA1, MEI4, LRRC36, HINT1, SERINC3, WDFY4, KCNV1, JCAD, RALYL, MRC1, ERI1, ENO3, OPRK1, GPX7, SEPSECS, SPDL1, RGMB, CCNE1, EVA1A, TJP1, DGKI, H2BW2, LAMA1, MYORG, KIAA0825, SC5D, ANAPC1, MAFB, MDFIC, ASIC4, PLCXD2, SCD, ELAVL4, ITFG1, C8B, LGI2, DCUN1D4, NPBWR1, TGIF1, NEK2, USP24, MCC, ADAMTS12, RGS7BP, PDXDC1, GALNTL5, PLCE1, ACSL1, ITGB8, ITLN1, ATP6V0A4, KIAA1217, OBI1, NSG2, INPP4A, VAPA, PSMA1, ANKRD29, UPB1, BCL2L1, RNLS, RXRG, FPR3, GRIK2, PJA2, POM121L12, ZBTB11, RIN2, RASGRP1, ATXN10, KLHL13, RTL4, ZNF765, S100Z, ZIC4, RTN4RL1, HAPLN1, POC1A, RORA, SPECC1, CAPN14, MAP3K13, SPRED1, TEX29, PHF2, ZNF816-ZNF321P, STAT4, KCNB2, KRT20, PDE4D, NBPF8, MYO5B, SERP2, CERKL, PROM1, DENND5A, TMEM116, RHOU, GTPBP4, LYPLAL1, BCAS3, STMND1, DHX57, GATA5, MMUT, CXXC4, PAX1, SIGLEC15, TAFA4, SUMF1, FBXO33, FOXP1, MALRD1, ERRFI1, SH3BGRL2, NMUR1, BOD1L2, ZNF506, ACSM1, TEX2, LAMA3, GLRX, CNOT10, TPD52L3, NFATC1, PNMA2, PRUNE2, ANK3, PAX3, LGSN, IRX4, ABCD3, SMAD3, MGAT5, CACNA2D3, NCKAP5, OLFM2, NIPAL2, GRIN2B, OTUD1, NKD1, GNG7, FAM114A1, CCDC93, MARCHF11, CSNK2A1, GJA1, ANO4, BRINP1, PDE10A, KYNU, ZNF438, IQCJ-SCHIP1, COL1A2, ANKRD50, FSIP1, EIF3H, HECW2, ST6GAL2, GGTLC1, SGMS2, LRP12, TBC1D9, PAPSS2, GRID2, NUAK2, SLIT2, MTUS1, MOB3C, PET117, ZNF274, KCNH1, KSR2, MEI1, HLCS, RFX8, ATG13, RAPGEF2, CHGA, TPGS2, MGAT5B, VWA3B, ABCA4, KAT6B, LUZP2, SMYD1, NUBPL, GNA14, THEM4, ANTXRL, GBA3, ST3GAL1, MGAT4A, XRN1, F8, DCD, ROBO2, KIF4B, OR10AG1, ZNF585A, COL2A1, CHRNA7, MARCKS, TMEM117, EGFL7, FHIT, TAFA5, RARB, LMX1A, EPHA6, SNX29, STARD13, MBOAT1, ELMO1, CGNL1, SYTL2, HTR5A, SPAG16, NDST3, CCDC85C, CDH13, CBLN4, USP12, CYSLTR2, KCNN2, TRAPPC9, PPFIBP2, MYLK3, EPHB1, RGS6, SNTG1, VPS36, NPY, CNIH3, SLC25A13, TSLIG3B, MED13L, STIM2, IGFBP3, EGLN3, TGIF2LY, KRTAP5-8, SNRPN, ABRA, ANKFN1, IFT57, GPR155, SH3RF1, RPL38, TLE4, STX3, MLXIPL, KCTD20, SLC41A3, DLGAP1, FMO4, GABRA6, URI1, VWC2, MAGI2, TLCD4, TMEM260, DOCK9, FOXJ2, MYH10, CYB5B, CGA, SERPINI1, SGPL1, GRSF1, KLF3, MFGE8, EHD4, ST18, XRCC4, SULT1E1, MSR1, LRP2, CAMK2D, MAPK8, CDH12, ADGRL3, TDRD5, SUPT3H, WDR72, SYNPO2L, SPOCK2, TGFA, INO80C, KRTAP5-6, PAGE1, RAB17, SCMH1, FRMD5, AMOTL1, ZNF626, ATP7B, EXOC4, PDE1C, TBL1XR1, SALL3, CCDC25, SVEP1, NRP1, CYFIP1, SLIT3, CYRIA, LIG4, FAM110A, SH3BGRL, PIK3C2A, SACK1B, PLEKHA6, ARHGAP22, SLC5A8, KANSL1, PKDCC, GRM4, DOCK8, MR1, NUP214, PRKCE, PCDH9, GOLGA7B, OSR1, HHAT, RASGEF1B, TSEN15, DPYSL2, PBX1, ST6GAL1, ALCAM, CFC1, CD274, PAGE2, TMEM164, PDHX, SLC25A48, PTPRM, GRIK3, NSL1, RAD54L2, NEK7, LRRIQ3, MYT1L, MYO16, MAN1A1, MID1IP1, TRPM3, APLNR, P4HTM, ZNF611, PLEKHH2, TOM1L2, ASIC2, CDK1, RNF216, GOLGA8G, ZNF90, PDE9A, SMOX, PDLIM5, HMCN1, KCNE2, ZNF440, MARCO, PLLP, FAM110B, CNTNAP3B, TCERG1L, BOC, SRD5A3, C11orf65, SNAP25, ATP5MF-PTCD1, GALNT2, UPP2, SDC3, TRPM6, ANO10, IL37, ZNRF3, MSH3, DISP3, FAM86B1, DAPK1, H3-5, NRXN3, DENND2B, FAM89A, PARM1, JDP2, EDN1, ZNF83, BCKDHB, SLC24A1, MMD, AACS, VCAN, PRCP, SENP8, ATOH8, ENPP3, TTLL7, PHACTR2, FBXO4, CAB39, PDP1, SEMA3A, TUSC3, CNTN5, SLC2A10, MEIS2, PLB1, CCDC190, GPR39, TRIM29, PHACTR1, AHR, AMHR2, DGKD, TLR4, NLGN4Y, MAP3K14, TFAP2C, NR6A1, CCDC196, FYCO1, ALK, DCPH1, PARD3B, TTC28, MXI1, ADGRL2, MYLK, KYAT1, PLXNA2, CHRNB3, HMGN3, FCRL4, ERVV-1, MARK2, ZNF133, NFE2, FRMD3, HK1, TMEM141, COLEC12, COQ8A, GALNT18, ISL1, NHERF1, MTSS1, TIAM2, THSD7B, ERVMER34-1, HIVEP3, SLC10A4, TNFRSF19, RPRM, CRYL1, SLC16A7, DENND4C, ERGIC2, SLC22A23, CADM1, MKLN1, ITM2A, CCDC183, MTUS2, RAB11FIP3, PTPRZ1, REL, PRR20E, YTHDC1, SSUH2, PAFAH1B1, RPS29, RALGPS1, WNT16, PFKP, LNX1, NR0B2, COG3, CYP2R1, ANO1, ATP10A, RAB18, INTS7, ATP5F1C, KCNK9, PRIM2, ZNF696, GRAP2, APBB2, HIP1, DSC1, UBE2E2, MGMT, ZNF462, CERS3, CD200, GABRB2, NFKBIZ, SLC1A1, PCSK5, ADAMTS15, ABCB11, CD200R1L, AKAP11, ID4, IL20RB, VRK2, XYLT1, CST3, PRNP, GPR149, CCL28, PHF24, MAPK4, ZNF536, PLSCR4, TRPS1, SRD5A2, DSP, C4orf33, CDH8, CGN, ZNF565, ACKR3, SPANXN4, AVEN, RAB3C, ATOSA, TSKU, ELF1, RPS4Y1, PPP1R21, ATXN7, ADRA2C, ABCC5, NMNAT2, PDE11A, ADAMTS9, DCLK3, F13A1, RASSF10, OPN3, RUMY2, CCNI, MSMB, MYO18B, ALX1, CTAGE1, NIPAL1, GHITM, SLC39A14, SH2D4B, STK33, SYNDIG1, MAP3K4, ATRNL1, BMP2, RGPD1, DCDC1, FOCAD, CRTC1, PM20D1, UNC13C, PKHD1, KHDRBS2, GRIN2A, RPAP3, PDLIM3, HS3ST3A1, AGBL3, PPP4R2, FNIP2, USP43, AKAP8L, HTR1A, ZNF491, THAP2, GSTO2, QKI, PRDM16, C2CD4B, PKP2, FLT1, CSNK1D, ABCA13, AGL, REEP3, GSC, LMTK2, RAB3GAP2, JADE3, DCDC2, DUSP4, RBMS3, JARID2, DNAH2, PNPLA1, HK2, XXYLT1, PIRT, HS2ST1, EXPH5, METTL4, ADAMTS18, ADGRB3, APOA2, DAB1, PLSCR1, IMPG1, SLC38A4, POU3F4, VEGFA, CCSER1, INSIG1, PALM2AKAP2, SERPINH1, KCTD13, FGD6, FOXP2, GRK4, PALLD, TRAM2, KCNK12, ZNF346, EFCAB11, ZFHX3, TMCC3, SYN3, SPAG17, ANO2, GRPR, FBXW4, NRG3, PPARGC1B, UPRT, UBR1, FGF13, NEXMIF, MBD5, USP3, KLHL3, MLXIP, NAGLU, VAPB, DLC1, PRKN, NADSYN1, SPIDR, MECP2, CHRM3, BUD13, DDC, DNAAF10, FLNB, UBQLN2, COG1, HOMER2, ZC3H13, MCTP1, MITF, PMFBP1, NOL4, MYO7B, DENND2C, ACTN1, DDX18, NALF2, SPIRE1, SPRED2, ITGA9, ARL15, UBE2W, BTBD9, ZNF236, GDF10, CBFB, TBXT, PRMT2IP, ZNF610, PKD1L3, RIMS1, CXCR4, OTUD7A, CILK1, MYOF, SLC1A7, GSX2, C3orf38, UBE4A, C9orf152, SOX6, CACHD1, CUL3, SPATS2L, SMOC1, NCKAP1, GULP1, TGIF2LX, CAAP1, CHST11, FAM135B, KCNA1, WWOX, AUNIP, SSTR4, CD34, TSN, ST7, CHST9, CRYM, WDPCP, PRMT7, ARHGAP5, CSMD1, FAM107B, OCLN, ENAH, DLEC1, CST7, TUT7, AOPEP, FGGY, IPO11, MCHR1, PCDH7, GNAO1, BARHL2, ZCCHC24, KLF13, OSBPL11, NCK1, PACRG, ALDH2, DNAH14, TMEM18, PSPH, KLHL4, NRG4, KHDRBS3, LRMDA, EPC2, CERCAM, DNAH8, SQOR, ARHGAP10, ST8SIA4, COL23A1, PRDM2, DIAPH3, ZDHHC2, SLC16A9, CCDC12, GMPR, HS6ST1, COL25A1, COCH, RPS6KA6, TTC27, CBLB, HTR1E, LRRC30, SATB2, SHROOM4, CACNA1D, ANO6, FANK1, ACSF3, SV2B, SMAD9, ATP8A2, SLC41A1, IGSF1, DCBLD2, SNX1, LRRN4, TFAP2B, WASF3, MSH6, MRGPRX1, DOCK1, CCNY, OCA2, ZNF433, LPP, CDK14, IQSEC2, TSHZ1, CD36, ABCD2, SLC25A42, FMOD, NOCT, SETBP1, NCOA3, CPA6, SBSPON, RAD51AP2, ZNF320, SVIL, ADGRL4, HS3ST3B1, AGAP3, TNC, HPSE2, KRT19, ITPR1, PAK5, CDH2, ZNF44, ABCC11, HSD17B14, NRG2, NAB1, ADAMTS17, RTTN, ERBB4, COL5A1, ORC5, RIPOR2, LHX1, STK3, HS6ST3, BEND3
Column: NIHMS1534202-supplement-3.xlsx-DE_and_FG_and_PP1-symbol
Caption: we grouped ATAC-seq peaks based on their patterns of accessibility across stages (Figure 2A; **Table S2**)

Genes (106): XBP1, NFE2L1, POU2F1, TGIF1, ETV5, FOXO4, ETV4, STAT1, NFYB, YBX1, BPTF, JUND, SOX4, TFAP2C, FUBP1, TEAD1, NR2F1, RBPJ, FOXA3, HIF1A, RELB, GATA4, CEBPZ, JUN, REST, TCF3, PROX1, ZFHX3, ETS2, NR2F6, HMGA2, TCF7L2, HSF2, MIXL1, IRX2, ARID3A, HIC2, FOXC1, ATF4, PITX2, CREB1, MGA, ID4, MYBL2, CUX1, GSC, TBX3, CDC5L, ZNF148, MEIS1, MXI1, NFATC4, RAX, ZNF423, PTF1A, SREBF2, SOX2, ZIC2, HES1, MYCN, ISL1, SMARCC1, FOXO1, SOX9, NFE2L2, SMAD2, PBX3, PRDM1, NR2F2, MAX, TGIF2, ERF, USF2, NR6A1, EOMES, YY1, OTX2, MEF2C, SOX17, KDM2B, CENPB, GATA3, FOXP1, MEIS2, PDX1, ETV1, RXRA, HMGA1, MECOM, KLF8, ENO1, ONECUT2, TCF4, RFX1, E2F3, MAFG, FOXA2, ZBTB7A, FOXA1, TCF7L1, PBX1, SRF, TFCP2, GATA6, KLF6, HNF1B
Column: NIHMS1534202-supplement-2.xlsx-ES_WT_DE_WT-Motif; NIHMS1534202-supplement-2.xlsx-DE_WT_FG_WT-Motif; NIHMS1534202-supplement-2.xlsx-FG_WT_PP1_WT-Motif; NIHMS1534202-supplement-4.xlsx-ES_specific-Motif; NIHMS1534202-supplement-4.xlsx-DE_specific-Motif; and 5 more
Caption: atlas, which was a collection of reproducible ATAC-seq peaks from all stages (STAR Methods; **Table S1**)

Genes (8): SALL3, ADAMTS3, ARC, LAMB3, ORM2, TRIM64B, F13A1, SCG2
Column: NIHMS1534202-supplement-6.xlsx-DE_up-symbol
Caption: becoming less accessible and only a small number of sites gaining accessibility (Figure S3B; **Table S6**)

Genes (182): TIPRL, FOXP1, SMIM3, TIMM23B, OTX1, KCNIP3, QKI, CACNA2D3, CCNE2, CBLB, OPRM1, SLITRK6, SLC24A2, MC3R, AWAT1, TMEM245, LGR5, SPANXN4, TCEAL2, NEXN, KLF12, RDX, DIAPH3, ADGRB3, SHISA6, TMEM114, BCOR, ACKR3, CEP55, INPP5B, ARHGEF28, TLE1, ARID1B, SSBP2, RFX6, NLGN4Y, FAXDC2, TENM2, PCDH7, GRHL2, PDXDC1, RFPL4B, MAGEB18, MYO3B, TCHH, NUAK1, NEDD4L, ST18, SPRY2, DNAH14, AMER1, HYCC1, GHSR, SEPHS2, MDGA2, NR4A2, LGI2, SLC25A24, ZC3H12C, FCAR, GALNTL6, FBXO4, OCLN, LRFN5, SLC14A2, EPHA3, WWP1, SLC24A4, ACVR2A, SCN7A, MTHFD1L, HAO1, TAAR2, FOXJ3, HP1BP3, PAPPA2, EHBP1, MARCHF11, MKLN1, LDLRAD3, SPATA18, SEL1L2, NRG3, ARL6IP6, CHRM2, NSUN3, SLC25A13, GFRA1, CCDC178, HDGFL1, SMAP2, TMEM116, GYPA, RBM25, SLC35F5, VEGFC, AGBL4, FAM229B, IGF1R, TFAM, VRK1, RBM46, SCP2, LUZP2, THSD7B, MEI4, UNC79, CBLN4, CCDC169-SOHLH2, PMAIP1, MMUT, REV3L, FILIP1, AGA, FOLH1, SMARCA2, SORCS3, MACROD2, CACHD1, ETV1, MARCO, C3orf38, KLHL1, MGAT4C, ZNF658, TMEM11, PNMA2, ZNF608, ISX, NRXN3, SHROOM4, OR4F16, GPC4, CNNM1, CCBE1, MPHOSPH6, ATP1B1, ASH2L, NSG2, E2F7, KLF6, ANKFN1, NRIP1, IL36R, PHACTR1, CYRIA, CDH8, PRELID2, KANSL1, KCNQ5, NEK11, SNX16, SYNDIG1, ZNF507, CDH18, CNNM2, MICAL2, BCKDHB, VRK2, TOPAZ1, CSMD3, PCSK2, AK5, UBE2W, MAP1B, POLR1F, LYPD6B, PLEKHA2, ST7, PAGE2, TRDN, PPP2R2B, AGBL1, MAGI2, SLAMF1, MTREX, LONRF3, PAPPA, ZWINT, VEZT, POM121L12, PRDM13
Column: NIHMS1534202-supplement-6.xlsx-DE_down-symbol
Caption: becoming less accessible and only a small number of sites gaining accessibility (Figure S3B; **Table S6**)

Genes (92): MED27, IQCE, NOL11, CELSR1, ATP8A2, SPINK2, VAT1L, GPR31, NAV2, CRX, TESC, GPAT2, RAB3GAP2, ARHGAP39, INTS3, ZEB2, SLIT1, PLXNA4, EVC, RNF220, PIPOX, HSBP1, MYO3B, TTLL12, NOVA1, CTSF, COMMD1, CCDC33, MAST2, SLIT3, TRIM64, PAXIP1, MYOF, USP8, SMCO1, IQSEC1, CNTNAP5, TRIM64B, IGSF11, GALNT18, PLXNA2, KCNH1, UNCX, ERC2, PARP11, FOXN3, ARHGAP23, CBFA2T3, LHX1, ARFGEF3, ANKRD36B, F3, SEC16A, SERPINB6, SALL3, VIPR2, POU5F1, SPRY2, CAMKMT, TLE3, RBFOX1, FAT3, NCOA2, SAYSD1, KCNJ12, RPH3AL, RASGEF1B, NAB1, BTG2, ADHFE1, FZD3, TCF7L2, BIN1, TRPC4, NKD2, PPP1R17, CAPN3, KIF2A, CHD7, CLMP, TTLL10, TMED8, CFAP298, MATN2, DHCR24, PGBD5, STOX2, DRD3, PCNX2, SLC1A4, RCC2, SLC45A3
Column: NIHMS1534202-supplement-6.xlsx-FG_up-symbol
Caption: becoming less accessible and only a small number of sites gaining accessibility (Figure S3B; **Table S6**)

Paper: PMC6636862 (part 2 of 3)
